Paper: PMC10583838
Gene lists read by software from the paper's tables and supplementary files (Rummagene). Names were converted to human gene symbols, whatever the organism studied; row order is not kept.

Column: LSA-2023-02200_SdataFS12.xlsx-Fig_S12-Unnamed_3
Genes (10): HK2, IDH2, ACLY, GLS, SHMT2, GLS2, SLC2A1, G6PD, PHGDH, SHMT1
